Paper: PMC5783852
Gene lists read by software from the paper's tables and supplementary files (Rummagene). Names were converted to human gene symbols, whatever the organism studied; row order is not kept.

Column: JCMM-22-1224-s014.docx-0-Unnamed_0
Caption: groups from OS and DFS data sets, respectively (Fig. 1, Fig. S2A and Table **S4**)  Table S4. The genes significantly differentially expressed between patients with good and poor prognosis  Click here for additional data file
Genes (9): ACAT1, HADH, MID1, P4HB, PLIN2, SELENBP1, SERPINH1, SOD2, TYMP

Column: JCMM-22-1224-s015.docx-0-Unnamed_0
Caption: stages of patients for OS and DFS, respectively (Fig. 1, Fig. S2A and Table **S5**)  Table S5. GSEA rank score of 35 genes for OS and DFS prognosis in ccRCC samples  Click here for additional data file
Genes (36): ACAT1, ACLY, ANXA4, ATP1A1, CA2, CDH16, CKB, CORO1A, EHD2, ERGIC1, GGT5, GLDC, GRHPR, HADH, HPCAL1, LDHB, MID1, MYH10, NDUFV1, NNMT, P4HB, PFKP, PLIN2, PSMB9, PTPRC, SAT2, SELENBP1, SERPINH1, SLC25A5, SOD2, SPTBN2, SUCLG1, TAPBP, TYMP, UMOD, VIM

Column: JCMM-22-1224-s012.docx-0-Gene_symbol
Caption: 18 down‐regulated at both protein and mRNA levels in ccRCC (Fig. 1 and Table **S2**)  Table S2. Consistently dysregulated 35 genes and their correlation with TGFβ level  Click here for additional data file
Genes (35): ACAT1, ACLY, ANXA4, ATP1A1, CA2, CDH16, CKB, CORO1A, EHD2, ERGIC1, GGT5, GLDC, GRHPR, HADH, HPCAL1, LDHB, MYH10, NDUFV1, NNMT, P4HB, PFKP, PLIN2, PSMB9, PTPRC, SAT2, SELENBP1, SERPINH1, SLC25A5, SOD2, SPTBN2, SUCLG1, TAPBP, TYMP, UMOD, VIM

Column: JCMM-22-1224-s013.docx-0-Low_vs_High
Caption: (OS) and disease‐free survival (DFS) data sets, respectively (Fig. 1, Fig. S2A and Table **S3**)  Table S3. The genes significantly correlated with poor prognosis by univariate cox regression analysis  Click here for additional data file
Genes (15): ACAT1, CA2, CDH16, CORO1A, GLDC, GRHPR, HADH, MYH10, NNMT, P4HB, SERPINH1, SOD2, TAPBP, TYMP, VIM
